Gene lists read by software from the paper's tables and supplementary files (Rummagene). Names were converted to human gene symbols, whatever the organism studied; row order is not kept.

Genes (15): CCDC80, CCN2, PTGS2, TXN, CCN1, GPATCH4, CAT, ANKRD1, FJX1, CRIM1, USP36, GADD45A, AMOTL2, IGFBP3, BIRC5
Column: 41419_2022_5474_MOESM7_ESM.docx-1-Gene
Caption: shRNA was synthesized by TSINGKE (China), and the sequences are shown in Supplementary Table **1**  Supplementary information

Genes (5): LATS2, ACTB, MST1, STK3, LATS1
Column: 41419_2022_5474_MOESM5_ESM.pdf-0-p-YAP_ser127
Caption: some Hippo pathway components (LATS1, LATS2, MST1/2) and p-YAP (ser127) were not affected (Fig. **S2A, B**)  Supplementary figure 2

Paper: PMC9722938
